Paper: PMC10921642
Gene lists read by software from the paper's tables and supplementary files (Rummagene). Names were converted to human gene symbols, whatever the organism studied; row order is not kept.

Column: 12950_2024_Article_379.nxml-Table_2-Biomarker; 12950_2024_Article_379.nxml-Table_3-Biomarker
Genes (15): CCL2, CCL5, CXCL9, HSPA1A, IL10, IL18, IL6, LCN2, MMP1, MMP10, MMP2, MMP3, MMP7, MMP8, MMP9
